Gene lists read by software from the paper's tables and supplementary files (Rummagene). Names were converted to human gene symbols, whatever the organism studied; row order is not kept.

Genes (11): SFN, WNT11, PRKN, ID3, MEFV, CSF2, TNFAIP3, IL2RB, FGF21, DUSP5, BMP2
Column: 12864_2022_Article_8805.nxml--DE_mRNAs
Caption: Among intersecting genes, **1**  Twelve intersection genes and their corresponding pathways and differentially expressed miRNAsIL2RBCSF2ID3BMP2FGF21DUSP5MEFVTNFAIP3WNT11SFNPRKNTRBV

Genes (580): ID3, CASP12, MEOX1, VIPR2, TDRD1, CATSPERE, MAP2, GSTO2, GSTM5, C1orf116, CACNA2D1, TUBA3D, ARSI, CBLN2, BEX2, PMFBP1, CRABP2, RSPO2, LGI4, IL20RB, GPRIN1, CETP, VXN, EPGN, ALPL, SGK1, MMD2, LRRC10B, FSHB, CEACAM20, CALCB, ROR1, FSIP2, C5, TAS1R3, OR2S2, SEMA3G, TMEM200A, LMCD1, KCNMA1, LZTS1, SPNS2, SERPINB7, CAV3, PNRC1, SLC8A3, SYNPO2L, CDH6, FGF21, GABRB2, CDH18, KCNK2, ZSWIM5, ISCU, SLC22A6, DRAM1, GNG13, ADH6, PCED1B, IL33R, ADAMTS18, IRGC, RAB42, BEST1, PDK4, SHFL, DCDC2, ANTXRL, DLGAP2, TSPAN8, DRP2, PLAU, DMGDH, LURAP1L, PAG1, LEKR1, IGFL1, PDE6A, ANO1, MEFV, TAMALIN, CTH, KIAA0319, CABP4, KCNJ11, MMP13, SPATA18, TEX13A, MILR1, EFHB, AZGP1, LCN2, GPBAR1, BNC1, B3GALT5, SCARF1, IL2RB, CHD5, TRIB2, POP1, RASAL1, MAL, FGF18, NEDD9, MATN4, SLC4A10, KMO, MAB21L4, SDF2L1, NPEPL1, MMRN2, EHF, CACNG8, CHRNA10, ADH1A, ANXA13, PRDM16, MRGPRD, MSC, SULT1C3, GJB4, MMACHC, ALPK2, GSG1L, GJA1, DLG2, SPAG6, UNC5B, GABRG2, TEX35, DDX4, DAB1, SHC4, PRG4, GJB2, PATE2, ATP2A1, SYT12, ALPK1, IQCF1, ADSS1, TRAF1, WNT11, SSTR5, LRMDA, RCSD1, SPOCK2, CD34, CDK15, ARHGEF2, LRRTM4, KLHL4, SV2B, CCDC24, C17orf78, RASL11B, JAG1, ZC3H6, MCF2, WAS, SPMIP6, MYOM2, TMEM184A, COPZ2, IFI16, VWCE, ZMAT1, PDZK1IP1, LRRN4, FAM81B, GPR3, PRICKLE2, GDF15, TXNIP, RFX8, RIMS4, SLC7A4, TMEM61, STRA6, OSGIN1, RCOR2, CXCL16, NEBL, BHMT2, PSMB8, C11orf86, MAMDC4, RAB7B, WDR31, RSPH1, RNF125, NTM, DLL1, GRHL2, PTGER4, SCN3B, NDRG1, ADAM32, PPP1R14A, CSF2, STYK1, INA, SP8, PGF, BHMT, SYNPO2, NLGN1, MEIG1, ID4, DDIT4, PLXNA2, SLFNL1, ACSM3, NT5E, UPK1B, RNF225, KRT14, PPM1E, PRDM12, ANO3, TENT5B, GRM8, F10, SLC2A4, TCN1, TDRD6, GTPBP2, GRPR, KCTD12, DEGS2, FASLG, ANXA3, PTGES, CGNL1, UPK3B, TST, PRKG2, TNFRSF1B, IFIT1, ZNF804A, MASP1, ASIP, PCDH9, CALML6, DLGAP3, BMP2, BMP6, CEMIP, BST2, CLDN2, PKP1, ETV2, TCAP, MEP1B, C8B, BCL2L15, CRNN, CAMKV, IGFALS, LAD1, RIPOR2, TLR1, CLDN16, RAPGEF3, ABCG1, ZNF587B, MYO16, ADORA1, WARS1, GPR68, TMEM163, SLC15A3, GJB5, RCN3, IL24, SLC44A4, WIF1, CIMIP2C, GSG1, ST8SIA1, IL17B, LINGO3, ANXA1, B4GALNT2, PARVG, FLRT3, COL1A1, CNTF, KLRG2, CRB1, LGR5, SPX, FRMD4B, THTPA, MSRB3, SSUH2, PIK3R5, MYLK2, ITGB6, PTGFR, NLRP7, GJB3, PPP1R15A, EFNB2, NOS1, ZFP82, CFAP144, TGM2, FILIP1L, RBPJL, PHEX, CIROZ, SLC4A8, SLC38A5, GAS2L2, A4GALT, ADRA1B, ZDHHC22, HMOX1, CYTH4, HSPA5, ANO4, FOXS1, SLC34A3, SYNE1, GPA33, HSPA12B, FAM107A, ICA1, APOBEC2, CLDN23, RASGEF1B, FCAR, CPN1, ZNF469, SCGB3A2, C3AR1, TOMM40L, KIAA1755, CPN2, RGS4, MS4A14, RIMS3, CYP27C1, SMCO2, PANX2, HS3ST3A1, MYCL, CYP24A1, KIF26B, ABCG5, FGF5, CNN1, FYN, TNFAIP3, SV2C, TXK, MITF, PRKN, CDH3, CYB561D2, GRB10, LRFN2, ADGRE1, CXCL8, SPINK6, KCNK13, TMEM88, ARHGEF33, CFAP70, CAPN6, HK3, SLC25A23, TNFSF10, CDHR5, ISG15, TBX4, MAT1A, TSSK1B, FUT1, ANKRD1, SOWAHA, GAS1, TGM1, NIBAN1, NPNT, MEGF8, LGR4, TM4SF4, LRRC15, ERICH3, IL1RN, FBXO32, CYP1A1, CRTAC1, CAVIN2, C18orf63, HPDL, GDA, OR2C1, IDH1, ARHGAP27, GRIN2D, BNIP5, GFAP, SLC6A9, PRKG1, PEAK3, GCLC, PANX3, GRM7, DRC7, TMEM71, ALOX15B, MRAP2, TMEM59L, IGSF9, TRPC6, SESN2, PTPDC1, SLC18A3, DDR2, AKNA, CYP19A1, FAP, TK1, SLC22A15, TMEM47, HABP2, CPLX1, SNTB1, TCEA1, KRT2, ADGRA2, HS3ST1, TPPP3, ADAMTS12, KCNH3, FAM222A, ADM, CDH1, C12orf56, CCL20, STRIP2, CECR2, WDR97, FGF7, DTX4, CABCOCO1, NPY1R, TMEM86B, FRAS1, AP3M2, EOMES, TRIB3, IDO1, SPTBN2, BTF3, PRDM5, CORO2B, CBLN3, NETO1, RASGRP4, CRYGD, GNG2, ATP2A3, SLC30A8, CFAP58, AQP3, GRAP, MAL2, RTN4RL1, ERFE, CACNG6, NLRC4, OLR1, MAPK8IP2, TBR1, CPXM2, NALCN, CD6, IGFBP4, DCT, VRK2, RIMS2, ESRP1, ABCA8, SPTB, CBX4, PRSS23, VPREB3, EPHX3, COL11A2, PRDM1, KLHDC8A, CCDC154, PTK2B, MSS51, OLFML2B, CEBPB, OR4B1, NT5M, FZD9, LGALS13, RERG, PON1, MDGA1, SFN, TMPRSS5, CASQ2, NKD1, ZMYND10, REPS2, SLC24A2, TMEM52B, DDIT3, DUSP5, RTN4RL2, HRH4, BHLHE41, NRROS, TOPAZ1, GALNT18, HS3ST3B1, OCLN, TERB1, VSIG1, PMP22, ABCC3, MON1A, ZNF232, PLEKHG1, MAML3, PDE7B, H1-1, CDK5RAP3, ORM1, LY6K, TOGARAM2, NOXA1, PECAM1, PYCR1, ATP8A2, GGT5, LPAR2, DNAH10, PALM3, PDGFRA, LTF, PLA2G4F, POLR2E, RNF148, GCNT1, PWWP3B, SPRY4, DKK1, ETV1, TLR10, NAALADL2, MUC22, SAMD9, CPEB2, JCHAIN, CARD9, PTPRH, SLC12A8, DOCK2, KCNT1, EZHIP, EPHB1, SCN10A, SLC6A11, SLC8A2, SULT1B1, SLC26A2, UROC1, LRP11, TNS1, LCT, UNC79
Column: 12864_2022_8805_MOESM4_ESM.xlsx-PEDV_24hpi-vs-Mock-gene_id
Caption: groups, including 813 up-regulated (61.17%) and 516 down-regulated (38.83%) (Fig. 2a and b, Table S**4**)  Additional file 4: Table S4. Differentially expressed mRNA

Genes (590): MMP1, ANKS1B, SLC17A8, TXNIP, WNT2B, FSIP2, CRMP1, SLC26A7, LIPG, CRYGD, HID1, POSTN, RHBDL3, PKNOX2, LOXL1, ANOS1, VWA7, ARHGAP28, PDE1B, ADCY5, LRRC31, RUNDC3A, LRRN4CL, LRRC4C, SV2C, LRGUK, TPPP, FADS1, LAD1, PDGFD, SYN2, PON1, ACTL8, B3GNT7, ST3GAL3, KIF26B, ZNF804A, C11orf86, WFDC1, KCND2, STXBP1, RGS5, JAZF1, PARD3B, LTF, CETP, RET, DHRS9, TSPOAP1, SCNN1B, PPP1R14A, MYOG, GPR158, MEA1, TOX3, KLHL29, F13B, TMEM71, DDI1, PIEZO2, CRISPLD2, IL2RB, LCN2, LGI4, CYP26A1, LRRN2, CCN5, FER1L6, RCSD1, CRNN, CACFD1, TTR, LAMC2, PPP1R1A, DSC2, NTNG2, AK9, HMOX1, CPN1, COL4A4, IDI1, RAB30, ZMAT4, INSIG1, INHBC, SRCIN1, KRT2, SCD5, TAGLN, SV2B, ANKRD62, CUX2, HSD17B1, CILP, PIK3IP1, ASIC2, GAS1, VSTM1, SPINT1, LRRC25, RNF152, ADAMTS16, PAX2, IGFBP5, RASGRP2, ADAMTS14, PLPPR5, CSF2, WAS, CBFA2T3, HMGCR, DKK3, LRRC17, GJC2, SOX9, OBSL1, ANO5, GYG2, DNAH5, WSCD2, CFAP107, CPA4, PCDHB14, ARHGEF37, TMEM72, MYLIP, FGF21, TLL1, CHRD, PARD6A, TMEM229B, LDHD, MOV10L1, RETREG1, FAT3, CLDN2, DRP2, CNGA3, S100A5, MAP1LC3C, KLRC1, DLL1, RGS4, MAN1C1, DHCR7, DUSP5, USH2A, GRAP2, LRMDA, MYPN, MPPED2, KLHL5, LMNTD2, SORBS2, NCAM2, TSPAN11, ICA1, SLC24A2, SP8, SYT12, TRIM54, GLRB, PLXNC1, SACK1E, ADAMTS5, KIF5C, RALGPS1, BEAN1, B3GALT1, NAT16, NPPB, CLEC19A, GRIK2, CDHR2, CALR3, CACNG4, MLXIPL, SEMA3B, ZNF423, ARHGEF6, ASPHD2, NT5M, PAPLN, PCDHB6, EDN2, IGDCC3, SPOCK1, PCYT1B, UNC79, CIB3, SQLE, CPED1, MSRB2, KCNJ16, SPINK6, ADA2, ADSS1, H3C11, FXYD6, OLFM4, CCDC92, SFRP4, MVD, SERPINB7, RNF144B, EMID1, SFN, TPD52L1, NHLRC4, OSGIN1, HOXC5, SYCE3, DHX58, COL6A3, PIP, CACNA1E, RCAN2, FAM131B, CATSPERQ, SMPD1, ID1, DNAAF11, C22orf23, SPRY4, SLC9A4, HAPLN2, CSGALNACT1, TLCD4, ALOX15B, LRRN1, TMEM163, C10orf90, ITGB2, POU3F1, ADAMTS18, FBP1, SP9, TMEM200A, CD207, COL12A1, SEMA6C, RTN4RL1, MME, DNASE1L3, DCHS1, LPIN1, NRROS, CPNE4, RIMKLA, IGF2, BPIFB1, RFX8, SCN10A, LMTK1, EPHA10, FRY, SGPP2, FAM78A, DUSP15, STRA6, TNFRSF19, DEGS2, SCEL, GNG7, PGBD5, ABCA3, TNS4, GPR37L1, KLK4, MYOM3, KRT19, PTHLH, GLT1D1, IL1RN, ETV4, MAP6, CDKN1C, FYB1, HPGD, DRC1, TDRD1, B4GALNT2, SAXO2, FAP, NOG, RAG1, GLP2R, DMRT1, ELMO1, TMEM132E, CAMP, SEMA3E, MAFB, CNTN3, RIMS3, GP5, GDA, LMO2, CYP46A1, GSTO2, SLC22A8, AFF3, PRTFDC1, FOXH1, PNPLA3, ZC3H6, CDK15, SLCO4A1, EDIL3, FAM107A, WNT3A, CLEC2B, LNX1, HCN4, ADGRA2, STAP2, ADGRF1, TGM4, MROH5, ELAPOR2, LCN12, C1S, NATD1, AGAP2, ABAT, TNFSF13B, SYNDIG1, STX11, KCNJ8, SLCO4C1, NTM, RASSF6, GSG1L, RSPH1, NLGN1, TCN1, SP140, CXCL17, KMO, RNF151, WNT5B, HMGCS1, CYP19A1, CATSPERG, PRPH, LGR5, A2M, IGFL1, INHBB, ENPEP, RXFP2, ZNF837, MUC20, ENC1, C3AR1, ELOVL6, DHRS3, SCN9A, TSSK1B, MYOM2, ID2, SLC29A4, SAPCD1, M1AP, EPHA7, TNFAIP6, TMTC1, MYO1H, RNF183, OAS2, SYT10, SERPINE2, NR4A1, HTR1D, EPHB6, DKK1, NOVA2, FAM24A, HLA-DMA, PLXNA4, RGMA, JUP, PTH1R, SCD, CARMIL3, ACSS2, GCA, SALL4, GAMT, LPXN, MSMO1, SBK1, PDE3A, PRR36, HAVCR2, TRMT9B, FLT3, BOLL, CREB5, FDFT1, ABCC2, ATP2A3, CPLX1, CCL17, AWAT2, CXCR3, GPR137C, GRIN3B, HPN, COL9A2, IGSF11, PLD5, PCDHB12, EFR3B, YPEL2, RASGEF1B, CYP4B1, MAPK4, IL37, DNAJB13, ERC2, UBD, SLITRK3, CHODL, DCT, NXPH3, C1R, CDH13, ADGRE1, LBH, LSS, RHPN1, RIMS2, BMP2, BPHL, VGF, KRT39, SCUBE1, MYO15A, FA2H, C1QTNF1, MYBPC2, RPS6KA2, CORO2B, BLID, HGD, FBXO47, TM7SF2, MYOZ1, MYRIP, DAB1, CXCL12, ALPL, NOXA1, KRT3, LRRC15, HSD3B7, RORB, ANO3, ITGB8, SOCS1, REPS2, TSHZ2, PECAM1, GFRA3, CHST9, TNC, MAP2K6, SCN4A, PPP2R2B, SLC6A16, CIDEC, IDH1, MT1F, GIMAP6, RSPO2, KCNJ4, PRKN, PLEKHG1, FRMD3, GZMM, ELFN1, RND2, C8B, OCA2, CA12, TJP3, LAMA3, MCF2L2, CCR1, HMX2, SYN1, EFCC1, SMTNL2, PRSS58, ADGRL3, PCDHAC2, FOSL1, AASS, TNK1, FRAS1, GCNT1, WNT11, CD274, MAFA, PRDM6, ST8SIA1, TMEFF2, DLG2, SOD3, DMKN, PLAC8, EBF4, IL20RA, SLC35F4, SHISA2, AXIN2, NPR1, ID3, NCF1, ST8SIA2, PPFIBP2, NOTCH3, SLC44A3, HSD11B2, NLRP7, FAM114A1, ANO2, ECHDC3, MEFV, LCT, PDGFB, C1orf94, C11orf42, RELN, FGFR2, TMEM156, NT5E, EGR3, NRL, ABLIM2, ARHGAP36, PIGZ, CPN2, PRKG2, SLC25A29, KLB, CD300LG, FGF9, FRMPD1, TMOD2, MEX3B, SPTB, HMCN1, SLC12A8, TP53INP1, DOCK2, COL14A1, UPK2, CAMK2B, TLR2, HEY1, SPDEF, RNF225, NPAS3, MAP2, MSC, LRRC75B, PXDN, CDH23, PCDHB15, DLX3, GRIP2, LEPR, PRF1, ANXA13, WNT7B, FOXE3, KIAA1549L, SIGLEC15, TNFAIP3, FAM181B, MAPT, ABCG1, HSPA12B, PLXDC2, PRAM1, MCTP2, DDR2, SLC7A4
Column: 12864_2022_8805_MOESM4_ESM.xlsx-PEDV_48hpi-vs-Mock-gene_id
Caption: groups, including 813 up-regulated (61.17%) and 516 down-regulated (38.83%) (Fig. 2a and b, Table S**4**)  Additional file 4: Table S4. Differentially expressed mRNA

Paper: PMC9375197
